Source: Rummagene, which extracts columns of genes from supplementary tables. Genes are given as human symbols even where the study used another organism, and not in the table's order.

Genes (16): CCL2, CCL27, CCL5, CXCL10, CXCL9, HGF, IL10, IL13, IL17A, IL18, IL5, IL7, KITLG, MIF, TNFSF10, VEGFA
Column: DataSheet1.docx-1-Cytokines
Caption: Click here for additional data file

Paper: PMC8859847
